Paper: PMC4913045
Source: Rummagene, which extracts columns of genes from supplementary tables. Genes are given as human symbols even where the study used another organism, and not in the table's order.

Column: v1.xml-Table_3-Gene_symbol
Genes (26): ELANE, CD177, PLEK, CD9, THBS1, CLU, LCN2, MPL, ITGB3, CAPN12, LTF, HNMT, CNR1, CTTN, BEGAIN, HLA-DQA1, CBLB, XRCC4, TBXA2R, CXCL10, MMP8, CXCL5, CLEC2B, ITGA2B, GP1BA, HLA-DRB4
